Paper: PMC6099370
Source: Rummagene, which extracts columns of genes from supplementary tables. Genes are given as human symbols even where the study used another organism, and not in the table's order.

Column: MNFR-62-na.nxml--HEK_Blue_cell_line_overexpressing
Caption: THP‐**1**  Culturing specificities and agonists used in the HEK‐Blue reporter assaysTLR2TLR3TLR4TLR5TLR7TLR8TLR9
Genes (7): TLR9 TLR7 TLR5 TLR8 TLR4 TLR3 TLR2
